Paper: PMC11186432
Gene lists read by software from the paper's tables and supplementary files (Rummagene). Names were converted to human gene symbols, whatever the organism studied; row order is not kept.

Column: ijmsv21p1575.nxml-Table_1-FBPs
Genes (10): FBXL5 FBXW7 FBXO31 FBXO8 FBXO21 FBXO11 FBXW5 FBXL2 FBXO2 NCCRP1

Column: ijmsv21p1575.nxml-Table_2-FBPs
Genes (12): FBXL2 FBXO31 FBXO8 FBXO11 FBXO21 NCCRP1 FBXO2 KDM2B FBXW7 FBXW5 FBXL5 KDM2A

Column: ijmsv21p1575.nxml-Table_3-F-box_protein
Genes (5): SKP2 FBXO32 FBXW7 FBXL5 FBXL7

Column: ijmsv21p1575.nxml-Table_4-FBPs
Genes (7): KDM2B FBXO31 FBXW7 FBXL2 FBXO4 SKP2 KDM2A
